Source: Rummagene, which extracts columns of genes from supplementary tables. Genes are given as human symbols even where the study used another organism, and not in the table's order.

Genes (7): HBB, ATR, HBD, HBA1, SHROOM4, TRUB1, HBA2
Column: 1471-2164-13-28.nxml--Gene_name
Caption: differential gene expression between the 6 globin reduced and 6 non-reduced samples. We identified **2**  Top ten most differentially expressed transcriptsCXorf25HBA1HBA2HBBHBDSHROOM4ATRRP11-431J24.4TRUB1CTD-2165H16.1

Paper: PMC3275489
